Paper: PMC7056627
Gene lists read by software from the paper's tables and supplementary files (Rummagene). Names were converted to human gene symbols, whatever the organism studied; row order is not kept.

Column: main.nxml--Gene_Name
Caption: cell line and ADR-resistant MCF-7 cells (MCF-7/ADR) by RNA sequencing (RNA-seq). A total of **3**  Characteristics of mRNAs with the Largest Fold ChangeABCB1GALCCALD1COL12A1AEBP1GRHL2SPDEFPRLRADAMTS19MAP7
Genes (10): ABCB1, ADAMTS19, AEBP1, CALD1, COL12A1, GALC, GRHL2, MAP7, PRLR, SPDEF
